Paper: PMC3087335
Gene lists read by software from the paper's tables and supplementary files (Rummagene). Names were converted to human gene symbols, whatever the organism studied; row order is not kept.

Column: 1471-2407-9-280.nxml--Gene_Symbol
Caption: 169 genes were more than **2**  Several sets of Up-regulated and Down-regulated genes (p < 0.05) after FAK silencing with FAKsiRNA*Gene SymbolPEG10AREGPSAT1GPR65RAB39BCCAR1COL12A1IGFBP5ARHGEF7MAP2K5STK4PTK2SMAD3Up-regulated genesRAB32DUSP2CDH19CPECYP1A1TXNIPCDH26WISP2CDH11TFAP2AHINT3ZNF738KIT
Genes (36): ABL1 AKT1 ARHGEF2 ATM BCAR1 BCL2 BIRC5 CDC25C CDK2 CDK3 CDK4 CELSR1 CHEK1 CTNNB1 DMTF1 EPHA1 FLT1 FYN ITGB1 LAMC2 MAP2K1 MAPK3 MAPK8 PINK1 PTK2 PTK2B PXN RAF1 RB1 SHC1 SOCS2 SRC STAT1 SYK TEC TLN2

Column: 1471-2407-9-280.nxml--Down-regulated_genes
Genes (26): AREG ARHGEF7 CCAR1 CCN5 CDH11 CDH19 CDH26 COL12A1 CPE CYP1A1 DUSP2 GPR65 HINT3 IGFBP5 KIT MAP2K5 PEG10 PSAT1 PTK2 RAB32 RAB39B SMAD3 STK4 TFAP2A TXNIP ZNF738
